Gene lists read by software from the paper's tables and supplementary files (Rummagene). Names were converted to human gene symbols, whatever the organism studied; row order is not kept.

Genes (7): CASP1 CYP1B1 GHRL ODC1 PSCA TLR10 TLR4
Column: v1.xml-Table_2-Gene

Genes (45): ABO AHR ARHGAP22 B9D2 CASP1 CCDC152 CDH1 CXCL8 CYP1A2 CYP1B1 CYP24A1 CYP2C9 CYP2E1 ESR1 ESR2 FAF1 GAST GC GHRL GPX4 IL10 IL1B IL1RN IL6 LEPR MTHFD1 MTHFR NADSYN1 NAT1 NAT2 NOS2 ODC1 PRKAA1 PSCA RPRM SELENOF SLC23A2 SLC52A3 SOD2 TFF3 TLR1 TLR10 TLR4 UGT1A10 ZBTB20
Column: v1.xml-Table_3-Gene

Paper: PMC8692072
